Paper: PMC12838904
Source: Rummagene, which extracts columns of genes from supplementary tables. Genes are given as human symbols even where the study used another organism, and not in the table's order.

Column: cells-15-00140.nxml-Table_1-Gene_Factor
Genes (9): GNAS GATA3 TRPV6 STIM1 AIRE CASR ORAI1 GNA11 AP2S1
